Gene lists read by software from the paper's tables and supplementary files (Rummagene). Names were converted to human gene symbols, whatever the organism studied; row order is not kept.

Genes (7): GAPDH GUSB RLN1 RLN2 RXFP1 RXFP2 TBP
Column: v1.xml-Table_2-Symbol

Paper: PMC11470803
